Gene lists read by software from the paper's tables and supplementary files (Rummagene). Names were converted to human gene symbols, whatever the organism studied; row order is not kept.

Genes (47): B2M, BIRC3, CCL20, CXCL10, EPSTI1, HLA-B, HLA-C, IFI16, IFI27, IFI35, IFI44, IFI44L, IFIH1, IFIT1, IFIT2, IFIT3, IFITM3, IRF7, ISG15, ISG20, LCN2, MT2A, MX1, MX2, NT5C3A, OAS1, OAS2, OAS3, PARP14, PLSCR1, PSMB9, RIGI, RNF213, RSAD2, S100A9, SAA1, SAA2, SAMD9, SAMD9L, SAT1, STAT1, TNFSF10, TRIM22, TYMP, UBE2L6, WARS1, XAF1
Column: v1.xml-Table_4-CF_SARS2_vs_Mock

Genes (46): EEF1A1, IGFBP5, IGFBP6, MT-ATP6, MT-CO2, MT-CO3, MT-CYB, MT-ND3, MT-ND4, MT-ND5, RPL10A, RPL12, RPL13, RPL13A, RPL14, RPL15, RPL18A, RPL26, RPL27A, RPL3, RPL31, RPL34, RPL37, RPL37A, RPL39, RPL41, RPL5, RPL7A, RPL9, RPLP1, RPS10, RPS12, RPS13, RPS14, RPS15A, RPS18, RPS2, RPS24, RPS27, RPS3, RPS3A, RPS4X, RPS5, RPS6, RPS8, S100A2
Column: v1.xml-Table_4-Unnamed_1

Genes (47): AGR2, AREG, ATP5F1E, ATP5ME, ATP5MK, BIRC3, C3, CCL20, CHCHD2, COXFA4L3, CSTA, CXCL8, DYNC1I2, EIF3J, EIF5B, FAM3C, FGFBP1, GAPDH, IFI16, IFITM3, IGFBP3, IGFBP6, IL32, ITGB1, KRT13, KRT17, KRT5, LCN2, MT-ND4L, MUC1, NDUFA3, NDUFB1, PEG10, PSME2, ROMO1, RPS29, S100A10, S100A2, S100A6, S100A9, S100P, SAT1, SGK1, SLIRP, TACSTD2, TMSB10, ZG16B
Column: v1.xml-Table_5-CF_SARS2_vs_Corrected_SARS2_DMSO-treated

Genes (44): ALCAM, AQP3, CD9, CHST9, CLDN4, CYB5A, CYP1B1, CYP4B1, FOS, HNRNPA1, JUN, KATNBL1, KLK10, KLK11, KRT15, MGST1, MT-ATP6, MT-CYB, MT-ND4, MT-ND5, MUC16, OMG, PLAAT4, RPL10A, RPL13A, RPL15, RPL18, RPL23A, RPL26, RPL27, RPL27A, RPL31, RPL7, RPL9, RPS10, RPS11, RPS20, RPS3A, SCGB1A1, SCGB2A1, SFTPA2, TNNT3, TUBA1A, VIM
Column: v1.xml-Table_5-Unnamed_1

Genes (49): AGR2, AQP3, ATP5ME, CHCHD2, CSTA, CXCL8, CYCS, DDX21, EIF5A, F3, FAM3C, FOS, HES1, HNRNPA2B1, HSPB1, HSPE1, IGFBP3, IGFBP6, ITGB1, JUNB, KRT13, KRT17, KRT5, LCN2, MYL12A, NDUFB3, PABPC1, PFN1, PPIA, RPL23A, RPL37, RPL38, RPS21, RPS29, S100A2, S100A6, S100A9, SEC61G, SLC25A5, SLC38A2, SRSF9, TACSTD2, TMSB4X, TUBB, TXN, TXNDC17, VMP1, YBX1, ZFP36
Column: v1.xml-Table_6-CF_Mock_vs_Corrected_Mock_DMSO-treated

Genes (47): ATP5IF1, CAPS, CAPSL, CCDC146, CCDC170, CFAP126, CFAP144, CFAP276, CFAP90, CHST9, CIBAR2, CIMAP1B, CIMAP3, CIMIP1, CYP4B1, FAM229B, IFI27, IFIT3, KLK11, LRRIQ1, MORN2, MT-ATP6, MT-CYB, MT-ND4, MT-ND5, MUC16, NUPR1, OMG, PIERCE1, PLAAT4, PRDX5, ROPN1L, RSPH1, SAA1, SAA2, SCGB1A1, SCGB2A1, SLPI, SNTN, SPMIP6, TMEM190, TPPP3, TSPAN1, TUBA1A, UFC1, VIM, ZMYND10
Column: v1.xml-Table_6-Unnamed_1

Genes (45): ATP5ME, CYP1B1, EEF1A1, FTL, HMGN2, MT-ATP6, MT-CO1, MT-CO2, MT-CO3, MT-CYB, MT-ND1, MT-ND3, MT-ND4, MT-ND4L, MT-ND5, NDUFB1, RPL10, RPL12, RPL13, RPL18A, RPL24, RPL27A, RPL31, RPL32, RPL34, RPL35, RPL35A, RPL37, RPL37A, RPL38, RPL41, RPL9, RPS13, RPS15A, RPS18, RPS21, RPS27, RPS29, RPS3, RPS3A, RPS4X, RPS6, RPS8, S100P, TPT1
Column: v1.xml-Table_7-CF_ETI_vs_CF_DMSO_SARS2_infected; v1.xml-Table_8-CF_ETI_vs_CF_DMSO_SARS2_infected

Genes (47): BIRC3, CCL20, CD47, CXCL1, CXCL10, CXCL8, DST, FDPS, FGFBP1, HMGCS1, IFI27, IFIT1, IFIT2, IFIT3, IGFBP3, IGFBP7, IL32, IRF7, ISG15, ISG20, KRT5, MT2A, MX1, MX2, MYL12B, NFKBIA, OAS1, OAS3, PARP14, PLAAT2, PSMB9, RIGI, RNF213, RSAD2, S100A10, S100A2, S100A9, SAA1, SAA2, SAMD9, SAMD9L, SAT1, SGK1, SOD2, TRIM22, XAF1, ZFP36
Column: v1.xml-Table_7-Unnamed_1; v1.xml-Table_8-Unnamed_1

Genes (47): ADGRF1, ATP5ME, BST2, CEACAM6, CPD, CTSD, CYP1B1, DHRS3, DYNC1I2, EIF3J, FTL, GRN, HLA-A, HLA-B, HLA-C, HMGN2, IFI6, IFITM3, ISG15, KNOP1, KRT7, LCN2, LGALS3BP, LITAF, LRP10, LY6E, MDK, MT-ND1, MT-ND3, MT-ND4L, MT-ND5, MX1, MX2, NMT1, PEG10, PSAP, PSME1, RPL35, RPS20, RPS29, S100P, SOX4, TMCO1, UGP2, WARS1, WFDC2, XBP1
Column: v1.xml-Table_9-CF_ETI_vs_CF_DMSO_Mock_infected

Genes (50): AGR3, ANXA1, AQP3, ARPC3, ATP5MC2, CCL20, CCN2, CD9, CFAP276, CHMP5, CIMAP3, CIMIP1, COMT, CSTB, CXCL8, CYB5A, DBI, DUSP1, DYNLT1, EBPL, FGFBP1, FOS, H3-3A, HNRNPA2B1, HNRNPF, HSPE1, IGFBP2, IGFBP6, IGFBP7, JUNB, KGD4, KRT5, MDH1, MYL12A, MYL12B, NDUFB3, NOP10, PPP4C, PRDX5, RPL22L1, RPL23A, S100A2, SEC61G, SPMIP6, SRP9, SRSF9, TMEM190, TUBA1A, TXN, ZFP36
Column: v1.xml-Table_9-Unnamed_1

Genes (48): AQP3, ARPC3, ATP5ME, ATP5PD, B2M, CEBPB, CHMP5, CSTB, CTSC, DYNC1I2, EIF3J, HES1, HLA-A, HLA-B, HNRNPA2B1, HSPE1, IFI44, KRT17, LAPTM4A, MGST1, MT-ND4L, MX2, MYL12A, NDUFB1, NDUFB3, NHSL3, PABPC1, PFN1, PLSCR1, PPIA, PPIB, PPP4C, RPL23A, RPL27, RPL31, RPL37, RPL37A, RPL38, RPS21, RPS29, S100A2, SEC61G, SLC25A5, SRSF9, TM9SF2, TMSB4X, TRIM22, TXN
Column: v1.xml-Table_10-Corrected_ETI_vs_Corrected_DMSO_Mock_infected

Genes (47): ATP5IF1, CALM1, CAPS, CAPSL, CCDC146, CCDC170, CFAP126, CFAP144, CFAP276, CFAP53, CFAP90, CIB1, CIBAR2, CIMAP1B, CIMAP3, CIMIP1, CKB, DYNLL1, EFHC1, FAM229B, HOATZ, HSP90AA1, MORN2, MORN5, MT-CYB, MUC16, NUDC, PIERCE1, POLR2I, PRDX5, ROPN1L, RSPH1, SAA2, SERF2, SMIM22, SNTN, SPA17, SPMIP6, TMEM190, TPPP3, TSPAN1, TUBA1A, UCP2, UFC1, WDR54, WFDC2, ZMYND10
Column: v1.xml-Table_10-Unnamed_1

Paper: PMC13271157
